Paper: PMC4049183
Source: Rummagene, which extracts columns of genes from supplementary tables. Genes are given as human symbols even where the study used another organism, and not in the table's order.

Column: v1.xml-Table_I-ID
Genes (12): BRAF GRIN2D KRAS LZTR1 MAPRE2 MRAS NRAS PTPN11 RAF1 RIT1 SOS1 SOS2
